Paper: PMC4056374 (part 2 of 3)
Source: Rummagene, which extracts columns of genes from supplementary tables. Genes are given as human symbols even where the study used another organism, and not in the table's order.

Column: gb-2012-13-12-r124-S11.TXT--gene
Caption: of cases were detected as drivers (p = 2E-4 and 9E-4, respectively; Additional files **11**)  Additional file 11Ranked list of candidate driver genes for the HGS dataset. rank: rank of the gene according to DriverNet, gene: gene symbol, gband: gene chromosome location and gene band, SNV.Indel: number of cases with SNV or indel in that specific gene, HLAMP: number of cases with copy number high-level amplifications, AMP: number of cases with copy number amplifications, HOMD: number of cases with copy number homozygous deletions, HETD: number of cases with copy number hemizygous deletions, covered events: the number of events (edges) connected to the gene on the left of the bipartite graph, node degree: the number of genes connected to the gene of interest in the influence graph, p.value: P value corrected for the multiple test using the Benjamini-Hochberg approach, CGC.status: Cancer Gene Census (CGC) membership status (1 = found in CGC, 0 = not in CGC), percentage.event: percentage of cases with genomic aberrations in the gene of interest, p.way: top pathways associated with outlying genes (posterior probability > 0.8); numbers in parentheses show the posterior probability  Click here for file
Genes (1957): ADCY3, HSP90B1, CHRD, KLHL9, CYP2A13, TCF12, RAB3B, ARHGAP18, TBC1D4, AASDHPPT, DGKG, DLST, BCAT1, UBA2, SGSH, CDH1, STAT5B, TTF1, SNW1, TAF2, NRXN3, UGT2B10, E2F2, PAPSS2, BOC, CDA, TRPC5, MTA3, ERN1, FAR1, SUPT5H, LEPR, CCR9, SLC27A5, CNOT3, DOCK1, CNGA1, PLA2G6, RB1, PLD2, NUP58, SNAI2, UCP1, ACKR1, FMN2, CLASP2, PTCH1, UBR5, PGF, RXRA, HDAC2, ABCG4, CMPK1, MPG, TNXB, ARHGEF4, GPLD1, IFNL2, PRPF40A, PSMA8, ACAP3, NEB, UCK2, PDE4C, SMURF1, ATP6V0A2, GTF2E1, RPL5, CEP250, MAN2B2, PDE4A, POLA1, ATG3, DHRS4L2, DNAH2, OR6Y1, OR2W1, DSG3, DLG2, RRBP1, ST3GAL3, ICAM3, ELMO2, CXCL9, ANPEP, NCOR1, OR6A2, EGLN2, ERCC6L, DCC, ODC1, ARHGEF7, CHST15, THBS1, LYPLA2, PSMB5, CDH3, NLRP4, PRUNE1, PCSK2, VAV3, AP3B2, KMT5B, ADCY9, ARHGEF1, TLR7, NUP98, RPN1, TIAM2, PRKN, PLPP1, NLGN3, EDN2, GRB2, RALGDS, PPIE, RIMS1, MYL4, WIF1, H4C13, NR3C1, MRAS, LPA, DTX3L, OR4C16, NOS2, BMP6, THBS2, MITF, DLC1, CACNA1S, MASP1, H3C3, C4BPB, BTRC, CNGA3, PTPRM, OR6K3, ST8SIA1, HBD, OR5L1, PRKCE, SF3A1, GABRA6, CCKBR, MYH3, SEMA3D, MYH8, LPL, MTSS1, CHMP2A, EEA1, EPHB2, RND1, RPS6KA5, GLDC, SYN3, ENPP3, MACF1, SLC16A7, SRD5A2, CYP2E1, SALL1, ARFGEF1, EIF3I, PARD3, NOS1, ACVR1, KIR2DL3, PGD, BMPR2, TLN2, UBE2K, CTSL, CLSPN, CYP7A1, FOXA2, SSH1, BUD31, CREB3L4, PCK2, PIK3CB, MGAT5B, CSNK2A1, GSTT1, UXS1, BCL3, CDKN1B, ALG1, IFNA5, PIP4K2B, VEGFD, NR5A2, ECH1, CACNA1A, HTR1A, MMP2, CD55, LHCGR, RBBP4, FOS, MET, CHSY3, SORCS3, SMARCC2, CACNA1C, CBLC, ALG10B, ACTL6A, DSCAM, PLAA, ETV1, SOS2, CHRNA5, MANBA, CLDN15, HSD3B1, RASAL2, NR2F6, MAN2A1, BCL6, UGDH, NDUFA6, NOX3, UBC, GYS2, CDH5, RBL2, PKLR, OR4C13, PTPN12, PTGFR, TRIM37, WNT16, ADRA2B, TMLHE, REL, AMPD1, PAPPA, PSMB4, BMP15, DRD3, PIK3C2G, RASGRP3, FARSB, NFASC, GNAT1, STRADA, SPRY1, SPRED1, OGDH, SMARCA2, OR10H5, PSMD13, MED26, OR8J1, HMGCS2, FGD1, CLCA2, SLC27A1, AP2B1, EDEM1, GTF2H4, RARS2, INSRR, MID1, SIGLEC1, PIGO, PIAS2, EPHA3, SETDB2, FARSA, RAPGEF1, EIF1AX, EIF5B, KIF18A, AP1M1, FGF23, NUP37, BACE2, TRIP10, MS4A1, ADH1B, GORASP1, IRAK4, UTRN, WNT6, APBA1, MYLK, CYP4A11, TACR1, ZAP70, GRIK3, DKK1, CYP21A2, ABCA12, OR2W3, GNA12, NOD2, PARD6A, ACVR2B, BIRC6, RGS7, RUFY1, ADORA3, ZNFX1, S1PR3, H2AC20, ITGA6, EIF3E, GPR50, BMP10, FRK, SF3B2, ZFHX3, DOCK2, CYTH2, ACP6, CARS1, OR13C5, KCNMB2, VCAN, SLC2A2, F2, GABBR2, ITPKB, PENK, PRKAA2, COLGALT1, TLR6, UST, SCIN, GNA14, MED13, DLL3, CYP2C19, TRPC3, RHOF, OR1I1, SOS1, CHMP4A, NR1I2, OR5M10, SLC2A1, TRAF2, IRAK1, SH3KBP1, H3C2, FBXW2, NPAS2, OR51B6, WBP11, HTR1E, RICTOR, PAK4, HS3ST3A1, RDH8, CREBBP, BRAF, RBMX, TARS2, PCSK1, RHOB, ADRA1A, GSTO2, ENTPD1, DGKI, OCRL, ITPR1, ACLY, NUP133, MED4, DUSP1, KCNQ5, OR4N5, SLC25A4, AP1M2, IQGAP2, WNT7A, PRLR, SEC61A1, ANAPC2, PRKCH, OR5V1, FBXW11, CUBN, NCOA2, GPI, SLCO1B1, SUPT16H, RBBP8, MPI, SSTR1, ARFGAP2, NFKBIB, HNRNPA1, MAP3K2, CHD4, COL5A3, POMC, MYO5A, ITGA8, ACTN4, DNAJB11, PDE1A, OPRD1, HLA-DRA, TRPC1, CYP26A1, GNA13, UGT2A1, SDC2, SGO2, AP1B1, ACSM2B, KRAS, NCAM2, UGT1A10, GK, LDHB, NPFFR2, OR2T6, UBA3, MPDZ, DDC, ITGAV, ITGA1, PRCP, TP53, PPP1R3B, GRIN2B, LILRB1, ARHGAP25, CYP7B1, EPHB4, NR2C2AP, IL19, RAB11FIP4, NPR2, HTR2C, PSD2, DLG1, ACTG1, MYO1B, SCARB2, ABCB11, CPS1, RAP1B, SLC25A5, GSN, OR51A4, DHX8, DNASE2B, PRPF8, GRM8, PLCB1, F9, OR5P2, TIAM1, ENTPD5, LPAR6, PTPRJ, PAH, NRG1, NUMBL, BHLHE41, CALCR, MC3R, ATF6, USP11, NSD1, P2RY2, HES1, EXO1, DDX46, U2AF2, PAK1, MTHFD1L, DEPDC7, LAMC3, PLCB4, HHAT, PARP4, TAS2R1, EP300, LPP, VAV2, ARHGAP5, PEBP1, UBA7, KCNQ2, UBQLN3, ERCC4, VAV1, GRIN2D, BLK, TLL2, ZMIZ2, MC2R, NCR2, LCP2, CDC5L, SRP68, SNX13, HAO2, TJP3, SLC11A1, KAT6B, COL4A1, HHIP, STAG2, CADM3, NUP93, ACOX1, IARS2, CACNG6, PSMB1, CPSF2, LAMB2, MPV17L, CD80, RDH5, KAT2B, ITGB6, SMAD1, HMGCR, PNLIPRP1, BAZ1B, CLOCK, SEC63, EHD4, CDH17, THOC1, TRAF5, CR1, XRCC6, STXBP1, CADM1, NEU1, MAS1, VTI1A, KNTC1, XYLT1, RHOA, PPP2R5C, CHRM2, SOCS4, A1CF, NUP205, SMARCB1, BMP8B, TJP1, OPRK1, SNRPD2, GJA8, CUL2, CNTFR, OR10W1, CYP27A1, FGF6, DHPS, YES1, RPS5, LNPEP, NT5C1A, CYP2C18, PTEN, ATP2A3, KAT7, CNTN1, CD8A, KITLG, RNPS1, PLEC, COL3A1, SPRY3, MAP3K5, RIPK2, PIGH, MCM4, SMAP2, SYMPK, MAML3, GEMIN5, GRM7, CEP192, CD34, FCGR1A, CD3E, ALB, ICAM1, F13A1, ENTPD3, GRIN3A, DPYD, SGCD, GGA3, TAF6, BAG1, GGT5, OR2AG2, TUBB4B, MAPKAPK5, TLR5, MGAM, LAMA4, RBM25, OR8H3, KPNB1, HAO1, PARN, SPTAN1, NR4A2, MCM5, CACNA1B, WNT4, MED1, NOTCH4, SLC10A1, GMPS, F2R, CYP2A6, DPAGT1, GALR1, CAMK2B, COL7A1, PDC, ARHGAP24, WASF1, YBX3, OR2L8, LDLR, ANGPT1, GDF3, KIT, EGR1, MGRN1, PIK3CA, DDB2, OR11G2, JAK2, AFDN, PPBP, EDA, CYTH1, CSF1, CTSV, DCTN1, HEXA, STX10, CFTR, IRS4, PTHLH, UGT1A9, PCNT, ABCC9, SEC11A, IRS1, TNKS, AIM2, TPK1, CLCA1, TRA2B, ALDH3B2, WAS, ARSG, EEF1D, XDH, CLASP1, PSMD1, CEP290, NCKAP1L, GRK5, FGB, VANGL2, GRIK2, MICB, TRRAP, SLC18A1, PCSK5, OLR1, CSNK1E, IL18RAP, CXADR, LIPA, INPP5D, INPPL1, GLI1, PFKFB2, PIGK, CPT1A, SRGAP1, PRPF4, GABRA1, CAMK4, CPB2, BDKRB2, PLXNA2, OR4K13, AMOTL1, LAMB1, LAMA3, NLRC4, EPB41L3, MYC, PRPS1L1, OR10J5, SLIT3, NDUFS1, PSME1, EP400, ALDOC, PARS2, MTMR1, RPL15, CAP1, NOD1, SSRP1, PAX6, CNTF, TSC1, ARAP1, CHUK, UGGT1, LRIG1, TAS1R1, GCKR, SDC1, PDE6C, POLR2B, UBE4A, GRB14, OR7C1, LRP1B, F11R, CPAP, FABP2, CUL7, MEF2A, FUCA2, RIT2, CASP1, ETFDH, TSHR, GFRA1, ERBB4, AKAP13, CENPP, GRIN2A, SCNN1B, HERC1, TAF4, UBQLN2, DGAT2, DRD1, SPC24, DTX2, ALDH3A1, MKNK1, POLE, GATA4, RET, SCTR, GUCY2C, COPA, RORA, TKTL1, DMD, CCNE1, IL2RA, GAL, OR8A1, ITGA3, PYGM, BRCA2, S1PR1, NTN4, MAPK8, EXOSC2, CALM3, LPGAT1, UAP1, PNP, NEDD4, CENPE, ATP1A4, IGF2R, PRKAR2B, NRG2, TAPBP, ENPP1, NOTCH2, OR7D4, DNAJA3, PLCB2, OR11H6, AGAP1, APOB, ROR2, GTF2B, HK1, NCR1, PNPLA4, ALG8, NUP107, MFGE8, ADORA2B, OR52E4, KCNMA1, LAMB4, GNAT3, ACSL6, AKT2, EREG, TLR8, PPARA, SRGAP2, SPRED2, ABCC12, HEXB, GRK7, MRPL13, NTRK1, DAD1, DGKB, DDB1, PYGO1, HTR1F, CBLB, STS, RRN3, CCL28, ALDH1A1, NT5E, CALCRL, NARS2, GTF3C4, TUBB1, PATJ, ADCYAP1R1, LIG3, CLCA4, SERPINE1, SEC23A, ASAP1, CDH2, RPS6KA2, SLC26A3, GALNT13, HNRNPA3, ARRB1, SHMT2, OR5I1, ICAM2, H4C16, RTN4, HK3, TAF12, IKBKB, ASNS, PLEKHG2, GNRH1, PTPRR, TXNDC12, NF1, ACADM, PDIA3, NCKAP1, AK7, NMNAT3, CPT1B, GRIA3, SHC1, PRKAR2A, OR4A47, NFKB1, PPP1R12B, HDAC1, UGT1A8, SARS2, ABCB1, PFN4, PDE10A, LAMA1, AR, VIM, POLR3E, HADHA, ETF1, HRH4, RBL1, EPAS1, MYH11, ATP2A2, ATG5, PFKP, P2RX1, GDF2, MYH4, CHMP4B, CDC6, AHCYL2, TRAM1, ACAP2, GTF3C1, PRKG2, CAMK2D, AKR1C4, CCND1, ATP6V1D, PSAP, RGS9, CACNA2D1, CD22, SEC62, EDNRB, PTK2, GHRHR, STAT2, APAF1, SLCO1A2, AMHR2, PLOD2, GSTA1, ELMO1, CCL17, ZBTB16, PHKA1, PSMD10, HSP90AA1, PSME4, UNC5B, GRIA1, ADAR, IL20RA, NR2F1, AVPR1B, PTPRF, GRID2, SELP, ABCC8, ARHGEF9, RPS6, OR8B12, MARCO, MAOB, PAK5, KIR3DL3, ADCY2, ABLIM1, SKIL, SMC1A, ST6GALNAC3, ACP3, SSH3, SERPINC1, OR4C3, IFNG, RPS6KA3, CHST2, ECT2, LRP1, ABCA3, TBP, MUC5B, SUV39H2, SLC5A1, OR4X1, GAA, NUF2, COL11A2, PREX1, MYO15A, CYP3A43, UQCRB, CTNNA3, GCNT4, CDK8, SHC4, CNOT2, MYO7A, EIF3K, MYO9B, PSMC4, MRC2, MADD, NRXN1, SEC61A2, MAP2K6, PLCG2, RAD51B, TAF5, ATP2A1, UNC13B, BMP1, OR8U1, SPCS3, SNCB, PSD, KCNQ1, PRKCG, STAT3, ASH1L, AP4B1, KIR3DL2, TPM2, ATP1A1, ABCA1, ABCA10, TUBA3C, MAN2A2, GRK3, ARHGAP35, NRAS, AARS1, TAF6L, ATP1B1, F8, GNB2, SULT1E1, TAS2R8, TRIO, GSS, AMPD3, MCC, CD19, ANGPT2, OPHN1, GNAI2, PLA2G4F, EPHX2, OR8U3, SLC1A1, SPTLC2, FLNC, C2, OXCT2, NIT2, NUMB, MAP3K8, PRKCI, NRIP1, MCM2, H4C8, LRRK2, MAPK8IP1, ACVR1B, SRRM1, NDUFB7, MCF2L, POLD2, ACE, KIF5B, GLS, NUP153, RAB4A, MYH2, CDS1, NDUFS5, MYBPC3, NR0B1, GRPR, MTOR, HTR2A, RRM2B, RUNX2, VEGFA, CLTCL1, MUSK, CYP4A22, FGA, DHX15, MYLK2, GRB7, NPLOC4, SCNN1G, ABCA4, PEX3, SST, INHBA, PDGFRA, FMN1, CCR3, DIAPH2, DDX23, ACE2, MDC1, XRN1, CENPF, ZNF274, APBB2, EPHA5, USE1, CLTC, NEIL2, PDSS2, COL9A1, AACS, OR4K1, WNT2B, BMX, OMG, TAGAP, CDK11A, ADCY10, NAGA, GLMN, TRA2A, NMUR2, MBTPS2, TUBGCP4, DYNC1H1, CIITA, NLRX1, HLA-G, OR51A7, HSPA4L, CNTNAP2, ACAT1, ARHGEF18, TAS2R42, ZFYVE9, WNT9B, CLDN10, CLDN18, OR6T1, OR4D2, TLR4, AMPD2, MAPK14, TBCA, PARP2, GNAQ, MYH13, FLT1, PREB, PRKX, SMS, OR9G4, TRPV4, GLI2, CYP11B1, LIFR, RYR2, IL12RB2, ADCY1, CHN1, TPR, GPER1, CLDN16, TKT, ATP2B1, MYO9A, DPYS, OR1N2, ODF2, OR51T1, PPARD, GIPC1, BMAL1, AMPH, ERCC6, BAAT, B9D2, CCNT1, FRS2, GLI3, MSN, COL4A3, NR2F2, RASGRP1, KALRN, G6PD, GPD2, HRH1, OR4N4, DHRS4, MGAT4C, AHCYL1, BTK, CD177, TAS2R50, STAT4, PIK3R4, DNAH3, RPL10A, SIN3B, SKIC3, TNR, DNM2, TRIM24, OR10G7, KIFC3, RPN2, MYO5C, SCLY, GNPAT, OR4C11, EIF4A2, MEF2D, ARID1A, EHHADH, NUP155, OR8D1, SLC18A3, DVL3, TRPC6, RAD50, CARD18, H2BW1, SPCS2, MTHFD1, CYBB, SKIC8, PPP2R1A, KIF2C, CDKN2A, PPP1R3A, SLC27A2, PDK3, OTC, OR5M11, LCT, ATIC, ATP1A2, ACTR1B, PGAP1, SMARCA4, ACTN2, INSR, CD47, SLC6A6, FZD7, EPS15L1, OR4A15, GUCY1A1, EPHB1, PTPRN2, PINK1, PHYH, TAF4B, ITSN1, DNAH10, HAGH, FGD4, COL14A1, PSMD3, CTTN, PLCD4, RAP2C, MARCKSL1, PDE1B, RASGRF2, TARS1, AASS, LTBP1, ATG4C, NLRP3, GTF3C2, ABL2, YAP1, PRKG1, PRMT5, HSPA5, NSMAF, DERA, ACADVL, TLL1, MED23, SORBS1, ERC1, GRM1, CCR8, ERLEC1, ITGA10, DAB1, CHN2, RELN, AOC2, NECTIN1, STAM2, ATP6V1E2, OR5F1, GLO1, NUP160, COL4A4, AGPS, PPIL1, ABCA9, GDA, ACSL3, FADS2, MARCKS, ENPP7, SEMA4F, DGKA, PXN, NTNG1, MLH1, RPL32, OR5AK2, IDE, APH1A, FUT8, PIK3R1, COXFA4, MAP3K1, SEMA6C, SF3B3, RFC1, CDCA8, MAPK6, BUB1B, LAMP2, GMPR2, GRM3, OR1A1, MAP3K4, SAE1, NPC1, UCP2, COX5B, KNG1, NT5C3A, NR1H4, TGFBR2, MCM10, ALOX15B, ADIPOQ, MBD4, PLA2G10, SNRPB, TYMS, GRIN2C, ANTXR1, EIF4A1, ERBIN, TF, TAT, FAS, ARAP3, EPHA7, SKP2, FSHR, HNRNPC, CPE, IFNA1, ADH6, PDGFC, ITGA4, FAT1, CACNB1, CNOT1, ATM, WNT11, AK3, CFH, CD38, PDE3A, CXCR3, MAGI3, RFXAP, FBL, DGKH, ARHGEF15, DNAH1, CLIP1, COL8A2, ITGB7, RELT, SEMA4B, LILRB4, SEC13, SKIC2, LPO, PRSS2, GFPT2, PREPL, ABCC1, H1-4, MTTP, AK2, NDUFC2, RASSF5, CYP1A2, AOX1, ABCC10, ROBO1, OR12D3, PRPF18, H3C11, RPS27A, VWA2, EIF2AK2, NTRK2, PCCA, DLG4, GNAS, UGT2B7, BLVRB, PPP2R5A, LAMA2, ROBO3, XCL2, CAD, ITK, HSD3B2, OR2L2, EIF2B5, OR4K2, COL27A1, TAF1C, TARS3, HLX, ABCB5, EDC3, CACNA1F, ATF1, MYO18B, ARHGAP20, EIF2AK3, GGA1, CLDN19, OR3A2, AP1G1, LRP4, LPAR4, ROBO2, LYN, UBE3B, CHRNA1, AKAP9, MAGEH1, OR51I1, ADCY5, ALAS1, ETNK2, PELP1, EGFR, FABP3, TRIP12, PLD1, GAB2, MYL10, ABCA6, PIKFYVE, PTPRB, CASP7, PRKCB, CD1B, CD84, ANAPC5, IQGAP1, PRPF40B, TFDP1, MTHFD2L, SPEN, MLST8, LRP2, TRAF3, FGD2, HSPA1L, FN1, PARP1, THBS3, WRN, TRMT11, PRKACG, OR6V1, IL17RB, GSK3A, PTGDR, SEMA6A, CCL7, RIGI, HNF1A, TRAF6, ETS2, DHFR, SI, RHOT1, PF4, CTNNB1, GINS1, DCTN2, ACACB, CASK, SRSF11, AP2A1, NFATC2, UGT2B28, EPHA2, ATP5MF, ACAT2, PI4KB, PGLS, ERBB2, JAM3, PAFAH2, CSGALNACT2, U2SURP, DDIT3, UNC5D, PRODH2, NCOA1, MED17, STAG1, DHX16, OR56A1, CGNL1, DKK2, ME1, FEN1, OR1L8, ACP2, CCNH, P2RY13, IPPK, LAMP3, DTX1, CCT4, H2BW2, FZD5, C8A, ALPL, TFRC, MAP2K4, USP2, AKAP8, B2M, OR2M5, CHRM5, ACSL4, MYH14, ATP1A3, ACSL1, KDR, HNF1B, SPRY2, PTPN11, SERPINA5, UBE2Q2, KCNJ11, PTDSS1, NCF4, SVEP1, PPARGC1A, ITGB2, DNM1L, HS3ST5, EIF2S1, TAC3, CA6, OS9, MYH1, CD2BP2, UGT2A2, ARF5, HSD17B4, ANAPC4, LRRC4C, UGT1A7, POLD3, AGXT2, ANGPTL4, HGF, SNRPA, HMMR, CUL5, ALG2, DNAJB1, CTNNA1, ADCY8, SEMA5B, UPF3B, GZMA, OR5H2, LRP6, TUSC3, PSD4, WNT8A, OR10X1, MAT2B, ERBB3, OR4L1, MYH7, TNFAIP3, PEX6, NUP85, PCDHGC4, H2BC21, CHMP4C, SYVN1, PAX3, GANAB, CACNA1E, UNC5C, OR5M1, GRIA2, PLAU, NFAT5, AOC3, DST, ERCC5, ITGA2B, ABCD2, PRPF19, PTPN5, NUDT5, BCAT2, COL17A1, SYNJ1, TNFRSF10A, ABCC2, ERN2, YBX1, TFB2M, VPS4B, EPHB3, HUWE1, SLC10A2, H2AB2, NSD2, GTF2IRD1, THOC2, CREB3L1, MVB12A, ELOA, ACOT12, ITPR2, PLCE1, SH2B1, ABCC11, APC, OR5D16, GABRG2, HIP1, YWHAE, COL22A1, ARHGAP32, PGK1, TPO, RELA, EPHA1, GABRE, DDX6, OR4K15, STAT1, OR51Q1, OR2J1, CYCS, HTR5A, ATP6AP1, OR2L13, FLAD1, IL13, IL21R, ITPR3, ACIN1, ARHGAP15, SPR, MAOA, FOXA3, SLIT1, PECAM1, RORB, DBH, CENPO, RPS6KA1, COL11A1, STARD8, ETV5, RARA, CELSR2, PIWIL1, MMP21, MDM2, PIGG, DNAH5, NUP54, OBSCN, ATP12A, CTSB, IL1RAP, ATP5MC2, TUBA4A, ABCB4, MAN1A1, SEMA3G, NCF2, GAD1, COL6A3, DPM1, PSMC3, UQCR11, LAMB3, PLA2R1, IPO5, IL7R, PDE7B, POLR2I, H2AJ, TTN, MYH9, RASGRF1, DCK, ADA, OR14C36, CDC25B, MUC7, LRP5, BIRC3, DROSHA, VDAC2, C7, SF3B4, MGST1, MTMR6, ITGAL, PAK3, CDK5RAP2, FBXL3, PSENEN, MMP16, RFXANK, GPX6, TACR3, CCAR1, EXOC4, SLC6A3, ACTA2, CHRM3, KIF2B, PRPF3, GEMIN4, OR5B17, LRPAP1, APEX1, MED12, PANK1, KLK3, OR2M2, OR8H2, TYROBP, ABCA8, IQSEC1, CAPN5, COL1A2, OR51G1, TDG, SNRNP200, IFNA13, NT5C1B, RFX5, F2RL3, PICALM, B3GAT2, MYH10, OR2C3, CYP8B1, LPAR3, PLAUR, PREP, RPS6KB2, ATP5MC3, JUP, OR10A7, PDE6A, RASA1, SH2B3, G6PC1, SERPINB1, OR52N4, MAN2B1, AGTR2, NCOA3, IL18R1, TAF1, ACOX3, SRSF1, CCR6, HDAC6, F5, ADH5, PTPRC, PDPK1, NEU3, OR4F6, ETV6, MMRN1, PLXNC1, FBXW7, MOS, GSR, DHCR7, KCNQ3, DSG2, DDX42, CHERP, CPT1C, NUP188, TRIM21, MAPKAP1, COL4A6, ELK1, AARS2, HERC2, MCHR2, SEC23B, CARD11, OR5B21, SETDB1, TDP1, EPOR, C5AR1, MTREX, ST3GAL2, KIR3DL1, SNAP47, PPP3R2, OR4C12, YWHAB, IARS1, JAK3, DDX5, GTF3C3, CAMKK1, KCNJ1, ECE2, PRPF6, IGF1R, ABCG1, NCK2, CCT5, SMARCA1, VASP, CLNS1A, DYNC1I2, GGCX, HEYL, HNMT, PDIA4, PACS1, YARS1, NUP214, MAP3K10, PDGFRB, C8B, SH3GL1, OR2F2, COPB2, MBTPS1, ETNK1, VARS2, AQP4, GEMIN7, ELP1, CLDN17, PSD3, GPR156, MAP4K1, SPOP, CACNA1D, PTGS2, OR10T2, XIAP, PFKFB3, RPA2, FADD, ALDH3A2, DNM1, PCDHGA5, GRIA4, MMP1, PAPPA2, LILRA1, CXCL8, TTR, PDE4D, EDNRA, MASP2, CSF3R, HTR6, ATP1B4, CTSG, PRPH2, HCK, DSN1, OR2A4, GRK1, MST1R, IRF3, NDUFV3, VCL, PRKDC, OR4C15, TSC2, PPT1, NGEF, SELE, OR2AT4, CSF3, HK2, SVIL, UBE2G2, ITGA5, NDE1, POLE2, STX3, PNLIP, POLM, NCOA6, FBXW8, MZF1, PDE2A, TP53BP1, IL6R, L1CAM, MMP7, PKN1, RYR3, ATP5PO, PRKD1, PAK2, ALLC, TCF7L2, CDC40, DCP1B, DNMT1, MTNR1A, CYP2B6, GABRA3, THOP1, PPP2CA, ATP2B2, PIK3CG, PRKCQ, MAP3K7, BDKRB1, NFATC4, TNF, NUP210, OR4M2, CHKA, FYB1, OR7G1, TUBB3, BRCA1, CA12, NUMA1, SIRPG, GABRB3, RXRB, ABCA13, IGFBP6, DHX9, PTCH2

Column: gb-2012-13-12-r124-S22.TXT--gene
Caption: too large a space of altered genes in a given dataset (Additional files 21, **22**)  Additional file 22Ranked list of candidate driver genes for the HGS dataset when copy number amplifications and hemizygous deletions were included in addition to the mutations, high-level amplifications, and homozygous deletions. rank: rank of the gene according to DriverNet, gene: gene symbol, gband: gene chromosome location and gene band, SNV.Indel: number of cases with SNV or indel in that specific gene, HLAMP: number of cases with copy number high-level amplifications, AMP: number of cases with copy number amplifications, HOMD: number of cases with copy number homozygous deletions, HETD: number of cases with copy number hemizygous deletions, covered events: the number of events (edges) connected to the gene on the left of the bipartite graph, node degree: the number of genes connected to the gene of interest in the influence graph, p.value: P value corrected for the multiple test using the Benjamini-Hochberg approach, CGC.status: Cancer Gene Census (CGC) membership status (1 = found in CGC, 0 = not in CGC), percentage.event: percentage of cases with genomic aberrations in the gene of interest, p.way: top pathways associated with outlying genes (posterior probability > 0.8); numbers in parentheses show the posterior probability  Click here for file
Genes (1383): HIF3A, ST3GAL1, IL7, TAF4B, BMP7, SYT5, AGT, NFKB1, DCPS, CEP57, NR3C2, GNPAT, ACSL4, DOK6, ABCD1, PRKG1, NPAS2, AIFM1, COX4I1, PRKAR1B, LSM6, RASA1, MED14, CDK5, CDH15, PAPOLG, NFIB, HRH4, TAB2, DERL1, CACNA1A, NUP62, P4HB, NLRC4, GTF2H2, TAF4, SYF2, COL6A3, CHKB, ATP6V0B, PCF11, EIF6, KRAS, CDKN2B, RPS9, CDC40, AWAT2, MYH1, SSTR1, ITGA4, YES1, ATP6V0A1, PIK3R3, DLL1, ENPP2, OXA1L, PGM2, GATA4, SLC30A5, RAD50, RAD52, GRIN2A, PSME4, GPAA1, PMM1, GPI, L1CAM, COX4I2, NEIL2, MMP2, EIF2AK3, TRADD, KCNQ3, OFD1, NFAT5, RFXANK, CSGALNACT1, SYNJ2, ALYREF, LZTS1, SRRM1, SDC2, HSD3B2, S1PR1, ATP5F1E, DGAT1, NARS2, NOTCH3, STT3A, POLA1, MAPK15, ECH1, CYB5A, PIGA, TP53, CDH17, ELOVL5, IRAK4, IKBKG, SF3B2, TARS2, CHRNA7, OR4K1, SNAPC2, ALDH3A1, SMC2, PDCD6IP, AP1M2, MYBPC3, BMAL1, DMD, FTCD, TLR3, RAD54L, CYBB, POLR2J, SMAD4, NUDT5, AKT1, AP2M1, MED4, PSMB8, IGF2, DOCK2, PTP4A2, CEBPB, GUSB, ABCD3, TUBB3, LPAR6, MAPK4, LAMA5, FGA, B4GALT1, CUL3, CSF3, AVP, HSPA8, LPL, APC, CRYZ, HS6ST2, UGT1A8, FDX1, PPP2R5D, DOK2, HEXA, SNAP25, NDUFB7, MBD3, OR4N4, RYR2, SIPA1, CENPI, ABCC5, PIGX, MAN1A1, HDAC1, RNASEH2A, TAF1A, KIR2DL3, CLIP1, PRPF18, NCBP2, LRRC4C, VEGFD, BMPR2, CYFIP2, PTP4A3, PLA2G3, F2R, POMT1, CENPK, CEP152, STAT3, ECT2, SSRP1, TBP, GTF2E2, ACOX1, BCAT1, IGF1R, FAM120B, CLDN17, ABCA12, CAP1, HSPD1, CHSY3, HEXB, NUMA1, CHST2, GNE, IL20RA, TRPC3, CHD4, AKR1C4, LFNG, ARAP3, LAMP3, E2F4, MAN2B1, IFNA5, TNFAIP3, GRIN2B, PIP5K1A, NOTCH4, TRA2B, RRN3, OS9, GTF2F1, RHOA, TXNDC12, RAP1B, AIRE, MGAM, MAP3K14, CNTN1, DCTN2, NUDC, MYC, PLD1, BRAF, ETNK1, CELSR2, ENO2, PDPR, IL13RA1, AP2B1, PRKAA2, PSAP, JUN, FOXH1, HACD1, MAN1C1, CHRDL1, RFC2, PAPSS1, PRKCA, SLC2A2, PRPF6, ASAP1, PICALM, ABCG8, ADCY1, TYMP, DNTT, ADK, HDAC7, RARS1, FLNA, MYH6, H4C8, ITGA8, GNGT2, GABARAPL2, SMC1A, HOMER1, FPR1, GLUD2, DLAT, STX10, FUT3, VARS2, ESR1, GNG12, POLR2K, UBE2S, MEF2B, CHST15, COASY, CXCL8, SST, EHHADH, ARHGAP24, GGT7, AASDHPPT, ABL2, ATP6V1C1, ACTN4, KCNJ5, AHCYL2, PLA2G12A, ATP1B4, RTN4, REL, NCOA1, WARS1, GAPDH, PFKP, TARS3, MYBPC2, CLDN6, CEP72, FAR2, FARS2, NUP37, KLHL9, FRAT1, CHST13, VAMP3, C8B, PDE4A, EXOSC2, RARA, MUS81, APOB, RB1, NTNG1, BRCA2, COPB2, FSHR, VCL, CENPF, RENBP, CYP24A1, NTN4, CCL25, USP11, ENPP1, HRAS, INSR, EIF4EBP1, TFDP1, CNTNAP2, ABCB11, PAPOLB, KCNJ11, PPP2R1A, BEST2, NUMB, FOXA2, ALG8, ATP2B2, PPARA, XYLT1, TRHR, ACOT4, DLL3, OR2T33, MAML2, NDUFB5, PGR, HMGCS1, OR7D4, TUSC3, PANX2, PLCG2, AARS1, CBL, RPA2, BCL2L1, SNAP23, POMT2, POMGNT1, ADGRB1, RIMS1, ABCB7, ARAP2, TPM4, GJD2, GOSR2, MIOX, PANX1, NCAM1, ICAM3, NCOR2, SKIC3, ANAPC2, EEF1D, GUCY1A2, APEX1, COL4A6, GRB14, EGFR, RPA4, DLL4, CMTM2, FZD7, OR4D2, CCNE1, OR2W1, OR4C12, GAB2, SH3KBP1, OCRL, DYRK1A, CLNS1A, MED25, MAFG, CYP2B6, SOCS3, WNT9B, TNFSF10, ERBB4, MPHOSPH6, RANGAP1, MAPK1, BUD31, IDH1, NOS3, KMT5C, CENPN, ELK1, AR, SPCS3, STATH, PTK2, AKT2, NCR2, COL2A1, MC3R, MSMO1, ZFYVE16, BMP15, CA4, HS3ST5, MASP1, RAPGEF3, ATG4A, PRKCZ, WAS, ADCY7, FZD6, YARS1, EIF2B5, MAP2K4, LDHD, RPS21, TJP3, C1GALT1C1, SNAI1, PSME3, CACNA1F, MTHFD1L, CTSC, CPSF1, AP3M2, SULT2B1, ID1, DEPDC1B, DPAGT1, BAZ1B, LRP6, CREB1, GLB1, UBQLN3, ATP6V1B2, TLR4, ATP6V1H, MED12, FUT4, PER1, PAH, ADCY8, OR10H5, ID4, POLR2H, POLR2A, ADH4, C7, IGF2R, STX3, RAD1, XRCC4, MAP2K7, ACKR1, PLAUR, ZBTB7A, CCL4L1, F2, UNC5C, GRK1, EIF3G, ABCC11, ST3GAL3, NR1H2, GRPR, CTNNB1, PIWIL2, AVPR2, ARHGEF12, NDUFB9, MYO5C, PNLIPRP1, CITED2, PAFAH1B3, WNT11, CD2, TFAP2A, CHPT1, ME3, GJB1, APEX2, SYDE1, SHH, OR52N4, TAS2R50, MC2R, PRPF31, GC, ZDHHC21, PKLR, VDR, CNGA3, RDH8, GAMT, GSR, CACNA1C, SMARCA4, CCT2, PCM1, BMP1, KEAP1, FGF2, SOS1, SNRPA, CLTCL1, EDNRA, MTSS1, PIK3C2G, DCLRE1C, CDC20, MED6, F8, PRKN, UGT2B10, HSPBP1, CA5A, CCNA2, GADD45A, GSN, PCYT1A, OR6K3, DNAH10, CD8A, IL5, CA7, B2M, ATP1A3, EIF2S3, EIF3K, HSP90AA1, SLC2A14, SLC30A6, YWHAE, GLUL, CD28, CA5B, UNC5D, SF3B4, DERA, CASK, RBMX, POLR3A, EGLN2, EXTL2, RPL35, GRM7, PRKX, PPP2CB, GNAI1, POLR3D, ACLY, HTR5A, GGT1, FECH, TNFRSF13C, ACE2, BCAR1, JUNB, AP1S2, CNOT3, GHSR, TNFRSF10A, CA1, EIF4A1, SEC24D, RARS2, MAP2K2, PAFAH1B1, ATP4A, NR0B1, MAN2B2, RIPK2, STAT1, RPS6KA3, ROBO1, NSD3, PIWIL3, ATR, ITPR1, ARHGDIB, CTSS, CUL1, SYNJ1, NDUFS5, PAX2, RAD21, ITPR2, SKIL, ACTA2, TGFB1, SNRNP200, OR8U3, LSM4, FARSA, IMMP2L, FZD3, JAK2, PSMB1, MCCC2, ABCG4, MAD1L1, DPF2, UROD, DICER1, OR1D2, SET, PSD3, CAV1, THBS4, XRCC6, PLXNA2, IRS4, NECTIN1, DCTN6, OR51T1, PRKACG, SPCS2, GRM1, AP4S1, MFNG, CHN2, TRIO, ITGA1, WBP11, ALDH3A2, C3, GRIN2D, F5, YARS2, KCNJ1, EDC4, ABAT, WNT6, PSMD7, LPO, CALML5, LDLR, CNGB1, NBN, XBP1, PPARD, GSTT1, MED8, PDE6G, NSD2, NEDD4L, PGM1, MMP1, JAM3, HUWE1, BAAT, LNPEP, CTSL, ADORA3, PLCB1, CYP11B1, PIK3CG, ALAS2, PTGS1, EME1, ACTB, ACOX2, PRKAR2B, SCP2, HCRTR1, MTOR, PDGFA, FZD1, RNASE3, NUP85, RBP1, PSMA7, ABCA10, FOS, KARS1, MYL7, MYH9, HMGCR, CHAF1A, ADORA2A, MED27, PLIN1, ETS1, AFDN, SEC24C, NLRP1, CSF2, FOXO4, BMPR1B, RCVRN, CYSLTR2, PPIE, DNM2, HES1, EPOR, KCNQ5, BLK, PLAT, SEC61A1, SKP2, MED30, EIF3H, UBE3B, ARHGEF5, STX17, LAMB3, PLEKHG2, SNRPD3, ACTL6A, MAFA, C5, PDE1C, NR2F6, CDC25B, PNPLA4, PSMF1, SNRPF, CYP2C18, PSMD4, RPA3, DISP1, FLT1, NCOR1, ANPEP, RPS23, PTCRA, CAMK2G, BMP10, CMAS, CYB5R3, GJA8, GRM5, KIT, PRKACA, FBXO32, CFH, PLG, DVL3, SLC25A5, OR4F21, STAG2, AP1G1, SELP, PLPP2, HS3ST3A1, TTR, CLDN15, F3, IL2RA, GLA, G6PD, PSMB7, SPIRE2, PLPP3, CD47, ALG12, POLR2I, KCNJ15, ATP6V0D1, RFXAP, GTF2B, ATXN3L, SUPT5H, SSR1, GNAI2, NRAS, TBPL2, UGT2B28, PKN1, ETS2, PFKL, MAP3K1, SEC61B, OR13C5, ADAM10, HPRT1, PQBP1, NOTCH2, LCAT, B3GAT1, CACNG2, NECTIN2, LSM1, WNT7B, SETDB2, CHST7, TTN, ZCCHC7, PTPN12, GJC1, NCOA2, FCSK, CPT1B, HAO1, OR7G3, EPHA7, NUP107, PREPL, RPL13, SDC3, IFNL2, DYNC1H1, HNRNPM, SPRED2, NUP205, THBS2, XYLT2, CXADR, NKD2, PIGM, COL11A1, IQSEC3, MAML3, YWHAH, ELOVL6, RIGI, SLC27A6, PSENEN, CSF2RA, ABCA1, CDH4, HTR2C, CD22, TCF4, SF3B3, NDUFB3, MED13, CGNL1, ANGPT2, SEC61A2, CD2BP2, KCNQ4, GCDH, SPRED1, MLC1, SEC62, CDH1, CHST12, MTMR7, AXIN1, CALM3, PML, SRP19, DSCAM, COX7B, STAT5B, FASLG, LYZ, GALK1, GEMIN4, LCK, GPR50, RAC3, RPL41, PIN1, MC4R, ABCC9, MTREX, HMGN1, HMGCS2, GOSR1, HAO2, HSD17B4, PAPSS2, PTGER1, NFATC1, PARS2, CPAP, MAOA, NRXN1, PRCP, AK3, FEN1, NDUFA8, GABRA3, OR5L1, MAPK3, NEU3, ST3GAL2, CD274, BHLHE41, TNFRSF11B, EIF4G1, RFC4, SRGAP2, MEF2C, EDEM1, DPYS, OR4F15, CACNA1D, EP300, MTA3, NUP93, SORBS1, MYH13, AGXT2, BIRC2, CLDN2, RPL30, HK3, PCSK1, IL2RG, CD3E, LRP1B, TERF2IP, NEIL3, MPG, SEMA5A, HDAC2, GYS2, TRPC1, OR8S1, PDE4D, TLR6, MYO1F, MARCHF6, CITED1, PHKB, RAET1E, ZBP1, MYO7A, IL6, ARHGAP18, PTEN, SRP9, IRF7, MCM10, PAK1, FBXW7, PDE2A, STX8, LCMT2, ITCH, HADHA, PIK3CA, GDI2, TUBGCP6, H4C13, AKR7A2, STX6, WRN, MYLK3, PREP, ATP5MC1, IGFBP6, ALDH7A1, NONO, LARS2, PIK3R1, RPS4X, H2BC21, EXOSC6, TIAM1, ARHGEF1, AP2A1, OR5V1, CASP8, SEL1L, PXN, SPTLC2, TOP2B, ABCC2, VIM, RPS27A, APH1A, ACTN1, DKK2, PRF1, EGF, NUP50, DNM3, CNOT7, DDX23, NDUFA3, ABCB5, SLC25A10, STS, CTSB, FUT8, ARHGAP6, ATG3, HP, DNAJB6, ATG4D, HADH, NOTCH1, IL4I1, XDH, ARHGAP19, UCKL1, PDHX, DHX38, CLTC, CD36, AMACR, ADCY2, CTSW, CHST6, CCL11, CNR1, DYNC1LI2, CAMK2B, H2AB2, H3C2, ITGA6, VAMP1, PRLR, SNRPB, AP1S1, MYO9B, PLPP1, NRBF2, DDX3X, SMARCA5, RBBP7, WNT2B, OR6T1, ICA1, M6PR, TAP2, ODF2, GABRA6, INPP5B, ETV6, EXOSC4, LMNB2, IGFBP4, CDC5L, MAPK10, ONECUT1, PIR, ITGB7, BDKRB2, CCL28, CDKN1B, CSNK2A2, OR51B6, EPHX2, BRCA1, CD226, CD4, PSMB2, ITSN1, COL5A3, DYNC1I2, GGH, TFRC, SERPINB3, POLR2C, LAPTM4B, VAMP2, MET, ATP6V1E2, KLC1, MRPL13, NR4A3, PRKCI, PHYH, NUP43, SMAP2, SQLE, OR5P2, ADCYAP1R1, TYROBP, MMP21, AP3B1, CEP250, GP5, UBA1, PEX11B, MAPK11, H2AZ1, AMY2A, SLC2A4, IFNG, FAS, PRKAG2, ITGA2, MYO5B, LAPTM5, CASP3, SLC4A2, DLD, CSNK1D, CASP5, ASIC2, SMURF1, VAV1, KAT6B, C2, OR4K15, EXOC4, DYNC2H1, WWP2, FGFR3, UPF3B, IL2, ACAT1, SPHK2, HSD11B2, RAC1, SMAD3, DMGDH, CCNB1, PRPS1, SARS2, RHO, KLKB1, PLCB2, FDFT1, MAP1B, IKBKB, GRIK4, AMPD2, VAMP4, FKBP1A, FMN2, TNR, GLRA3, H3-3B, GANAB, TIRAP, SRC, LAMA2, RHOBTB2, GTF2H3, OPLAH, DDX6, MGST1, ANGPT1, CSF3R, ACTG1, DUSP4, MID1, FADD, COL22A1, ACACA, TAF2, MTMR1, AMY1A, DNAJC5, HLA-G, ALDOB, GPT, POLE, BCL2, CYC1, EPHA3, PUF60, DECR1, IAPP, DUSP3, MMP16, STX16, PENK, POLR3F, AGAP1, CD177, EIF1AX, PDX1, NFKBIB, POLR3H, PPT1, HARS2, OR2A1, PTK2B, AADAT, PDHA1, CNOT2, NT5C1A, ACAT2, GK, ACTN2, TAF7L, SYT1, CYP7B1, POLR2D, SLC7A9, GOT2, SMS, ULK2, ABCA4, GUCY2D, MYB, HSPA5, ERCC6L, NUTF2, PAK2, BMP8B, ECI2, PSMC4, CYCS, POLR2B, BLVRB, GRK3, ADRA1A, CDK11A, NSF, XIAP, AP3M1, PTPRN2, CYP1A1, TIAM2, DHDDS, ERO1A, OR4K2, HMOX2, ME1, NFIX, CLASP2, PAK3, MYO18B, ERCC5, TPR, TNKS, PARD6A, SMARCE1, CYP2C19, TRPC5, TNFRSF1A, COL1A2, NDUFC2, HNF1B, DLC1, FHL1, POU2F2, NR2F1, CALR, ABCC8, POLD3, CCNH, MSH3, OR1E2, FGFR1, EBP, SSR4, RAB11B, FHL5, OPRK1, NEB, GPR83, MDM2, LSM5, SNRPD1, CAMK2D, CENPE, GRB2, MAS1, LAMC3, EXOSC9, GNB1, THOP1, NUP54, PIK3R5, ADAR, SUV39H2, MTAP, UBE2Q2, BMX, CYP7A1, TGFB3, TFB2M, PPP2CA, PSMD10, GNAS, PTPN11, SPP1, EXT1, TERT, TSHR, GTF2E1, EXTL3, OR5H6, LDHB, SLC6A3, CSNK1E, GRIK1, BCO1, CREBBP, FUCA2, FASN, LYPLA1, CSNK2A1, TAF1, TBX21, PCK1, ACD, PGK1, FDXR, SOD2, GNG7, IPO5, ASAH1, F9, XRCC1, CTSA, NAT1, PIGN, PPP3CC, DPYSL2, LPGAT1, OR2S2, ARSA, LYN, NLGN4X, HMOX1, ICAM1, INCENP, GUCY2F, DAD1, SETDB1, OR2M2, OR13H1, BACE2, POLD1, RBX1, HCCS, ADCY9, ARAF, PCNT, CA8, NELFA, CALM2, ABCB8, NFYC, MRE11, HRH3, PAK4, MYO5A, PRKCG, CXCR3, ACSL1, PRPS2, INS, SPHK1, CDKN2A, MEF2A, TRAF1, SYT2, TMLHE, SLC30A7, H2BW1, SUV39H1, CENPT, PECR, FADS2, ABCC3, FBXL3, MYH3, MYO9A, TAS2R1, OPRM1, CETN2, TLR8, SLC9A1, ACP5, CYB5R1, MUTYH, CD40LG, IFNB1, CACNG4, RAD23A, TGFBR1, IL7R, GNA15, PDSS2, KNG1, MAP2K1, MYL4, XRCC2, PSMB10
